Paper: PMC11609397
Gene lists read by software from the paper's tables and supplementary files (Rummagene). Names were converted to human gene symbols, whatever the organism studied; row order is not kept.

Column: jir-17-9725.nxml-Table_1-Genes
Genes (5): NFATC1, FOS, CTSK, GAPDH, OSCAR
